Paper: PMC4886049
Gene lists read by software from the paper's tables and supplementary files (Rummagene). Names were converted to human gene symbols, whatever the organism studied; row order is not kept.

Column: BMRI2016-9717530.nxml--Target
Caption: participants: https://clinicaltrials.gov/. An overview about the targets discussed in this review is given in **Table 1**  Current and potential immunologic therapeutic targets in Sézary syndrome/cutaneous T cell lymphoma and atopic dermatitis in alphabetical orderCCR4CD3CD25CD52CTLA4CXCR4IL-4RPitrakinraIL-12IL-13TralokinumabIL-18IL-22PD-1NivolumabPD-L1TLR7TLR9
Genes (10): CCR4, CD274, CD52, CTLA4, CXCR4, IL13, IL18, IL22, TLR7, TLR9
